Paper: PMC7247806
Gene lists read by software from the paper's tables and supplementary files (Rummagene). Names were converted to human gene symbols, whatever the organism studied; row order is not kept.

Column: fonc-10-00621.nxml--Gene_markers
Caption: levels of SIRT7 were significantly positively correlated with seven gene markers in breast cancer-luminal (**Table 2**)  Correlation analysis between SIRT7 and relate genes and markers of immune cells in breast cancerCD19CD79ACD3DCD3ECD2CD8ACD8BCD86CCL2CD68IL10INOS (NOS2)IRF5CD163VSIG4MS4A4ACD66b (CEACAM8)CD11b (ITGAM)CCR7KIR2DL1KIR2DL3KIR3DL1KIR3DL2KIR3DL3KIR2DS4HLA-DPB1HLA-DQB1HLA-DRAHLA-DPA1BDCA-1(CD1C)CD11c (ITGAX)T-bet (TBX21)STAT4STAT1IFN-γ (IFNG)TNF-α (TNF)GATA3STAT6STAT5AIL13BCL6IL21IL17AFOXP3CCR8STAT5BTGFβ (TGFB1)PD-1 (PDCD1)CTLA4TIM-3 (HAVCR2)GZMB
Genes (40): BCL6, CCL2, CCR7, CCR8, CD163, CD19, CD2, CD3D, CD3E, CD68, CD79A, CD86, CD8A, CD8B, CTLA4, FOXP3, GATA3, GZMB, HLA-DPA1, HLA-DPB1, HLA-DQB1, HLA-DRA, IL10, IL13, IL17A, IL21, IRF5, KIR2DL1, KIR2DL3, KIR2DS4, KIR3DL1, KIR3DL2, KIR3DL3, MS4A4A, STAT1, STAT4, STAT5A, STAT5B, STAT6, VSIG4
